Paper: PMC11080853
Source: Rummagene, which extracts columns of genes from supplementary tables. Genes are given as human symbols even where the study used another organism, and not in the table's order.

Column: JEX2-2-e105-s001.xlsx-Supp2-Unnamed_3
Genes (1715): ZNF3 C17orf75 INSIG1 SLC18B1 ANKRD52 AREL1 NSD2 PAX7 AP1G1 SLC35G1 RAB14 ZBTB18 RAC1 SMAD2 RPS6KA1 XKR4 P2RY11 SFXN2 ABHD17C ETFDH PSMA7 NUP58 TMTC1 EMC7 HHIP CLPB PRPF6 TXNIP RFLNB METTL16 CHEK2 SF3A1 CLIP4 LMF2 CYFIP1 MBTPS1 SLC1A5 TSC1 ABHD18 PRKCA LCOR MYO5A LMAN2 GEMIN4 TRMT2A GMNN XKR9 CNOT6 AFF4 CDH1 FAM20B SLC25A27 EZH2 EXOSC10 JPT2 PM20D2 PHACTR2 CD2AP BAG2 ZBTB22 TUBB BORA RYBP C8orf33 STAT5B ALDH7A1 RO60 AAAS GIPC1 CHEK1 YARS1 MYBBP1A G3BP2 BRIX1 NUP214 SLC6A15 EDNRA NT5C3B LHFPL2 BEX3 C5orf22 TOR2A PTPDC1 LEF1 PHETA2 DHX33 WDTC1 WDFY1 IER3 TNFAIP8 PARP15 ROR1 KHDRBS1 AP5M1 RPTOR CHDH HSDL2 TRAPPC2B WASL BMAL2 RAPGEF1 ZFP36 ARHGAP11A TRIP12 ZNF823 H3-5 SNRPD3 PRAP1 GSS USP46 PTMS SYDE2 RAVER1 RAB5C DPH1 PKMYT1 MMP13 SERINC3 KDSR HHAT MAP3K3 KPNA2 RTKN RAD51 ENDOD1 COASY RNMT MAP7D3 PXK DSN1 SLC7A2 KDM1A TMEM170A PRPF19 CBX1 PTK2B TTC8 HNRNPU CA8 CHD4 PFKP NAGA CILK1 UTP18 KREMEN1 CDCA7 CMTM4 H2AC14 SF3B3 HK1 GCSAM SLC6A17 ZNF106 ESR1 PACSIN2 PRPF31 GXYLT2 GTF2IRD2 AGPAT1 CCN2 CRACD SNRNP27 EPHA2 UBR1 HMGCR NRBP1 PGBD4 KIF11 KHSRP KNTC1 MYBPC1 STX16 NUTF2 ZCCHC9 RETREG2 ARHGAP33 CCNT2 POLR2C SOS1 CDK17 ELF3 LAMB1 CDH5 UNC45A HOXA10 PLK2 PARP2 SNRNP70 AIMP2 TAF9B ITPR3 YOD1 RACK1 EIF2S2 MIGA2 PHRF1 GDAP2 GBF1 KCTD15 ZMYND11 SKI SNX9 CNOT1 BOLA3 FUT4 COQ7 PSAP LRRFIP2 YTHDF1 HMGB2 MAPK1IP1L MCM3 TMEM97 TENM4 MET HOXB3 HNRNPUL1 TICAM1 CTDP1 EXO1 TIGAR CHAF1B TERT SPC25 GIGYF1 TAB3 CCNYL1 NUP93 UBXN11 EIF3I ZNF701 TET3 CPSF7 AKAP12 TCFL5 HASPIN DDX27 TBC1D1 PHF8 FAM111A GNPNAT1 ECH1 E2F6 SOCS6 AMACR MARK2 PNRC2 GSE1 ADD2 SUCO FOXR2 CCNL2 SMG7 ZC3H11A THBS2 CAP1 KIT SHC1 TSR1 SEC24A CCT2 GNL3 KIF22 ACTN1 CRISP2 ZNF460 VDR PRDX1 RPS17 KRT19 DDX55 CHUK HNRNPL TCP1 DDI2 CHST14 GANAB SEMA4C ADGRL1 ZFHX3 MYH9 IGSF1 ARL2BP PMAIP1 NUS1 RABGAP1 SPATA13 ESD CAPN15 SH3BP5 WDR12 RB1CC1 H4C15 NDC80 IGF1R PRDX3 BARD1 MRPL42 AARS1 FZD7 RAP1B TIMM50 TSPYL1 MCM4 HACD2 MORC4 TCIM HMGB3 LIN54 SNRPC MFF SEC31A BAG4 CCDC77 WNK1 SLC26A2 MT-CO1 VCPIP1 ZNF275 CCDC32 RPP14 EMC1 PABPC1 CREBRF ZIC5 RAN SYP ZNF485 PCNT DONSON ARHGAP19 TUBB2A SCO1 SEMA7A DNAJC9 GDF11 NQO2 KLHL28 ZBTB20 RPS24 SMAD4 TUT1 RPL12 NCAPG TNFAIP3 DPF1 STARD7 PCLAF TRMT112 CTC1 TPI1 NRAS FOXP1 CPPED1 SSX2IP TRIM35 EGFR H3C15 BAZ1B H1-5 PLEKHA2 CD302 ASB3 SLC25A25 CHPF2 ATXN10 MAP1B CENPU SH3BP4 CENPQ TRIM23 PRICKLE4 INPP4A HSPA13 SH3TC2 SLC38A1 TNFSF9 CCT7 LIN37 CCND1 PIP4K2C DNMBP EWSR1 ADI1 HINT1 NHS DRC11 CEP44 GJA1 FOXN2 PGRMC1 ATL2 BTG2 KLHL22 YWHAZ MAT2A AKAP11 PEX11B TMEM94 HLA-DRA EN2 HNRNPAB CYP1B1 MDH2 FANCG ASPM RGPD4 SEC61A1 NIPBL PHB1 RBL1 MYO18A CDK9 ZNF669 STX7 ELP3 INO80D HNRNPK C5 RNF38 NCAPH SARS2 GALNT1 GPI ERBIN RRAS2 MTMR14 SRC DMTN FBN2 BCL7B CELF2 EBAG9 ALDOA SDC2 ABCG2 METTL13 DNAJC21 ACSM2B KYAT3 IGFBP5 SNRK NOL11 AP3D1 ZNF814 ACER2 NFIA OSBPL10 ESYT2 IPO8 ATOH8 XRCC1 PIP4K2A SBF1 DAZAP1 PGAM1 ATP5F1A NACC1 ATG12 MPRIP TTLL12 E2F3 MED13 TP53INP1 ANKRD11 PLXND1 RPL22 FARSA TIMCC PAFAH1B2 PRRC1 PDIA5 KCTD12 PHB2 SOAT1 FKBP1A MMS22L DGKH SLC25A36 SEC62 TM9SF3 IGF2BP1 C2CD2 PHLDA2 FAM50A SGPL1 ANKRD40 KLF10 PIP5K1C RGS6 RFC4 TIGD2 ST14 MAPK7 FGF21 S100A7A ZYX FANCI NPM1 ZNF621 TMEM254 FAABTP TRRAP CLTA SLC25A33 ACSL4 NFE2L2 GMPR2 FEN1 H3C2 TMEM204 S100A16 DNAJC5 ECT2 PRNP GLO1 PSMC5 ISOC2 ERFE ACVR2B BCKDHA TARDBP RPRD2 GTPBP2 ZNF598 SLC43A1 TP53INP2 ANKRD17 FAM168B AMOTL1 TPX2 LRRC61 TSNAX KRTAP13-2 ZFP36L1 GPATCH11 GTF3C4 VGLL4 PUS1 PLOD1 ZNF208 HELLS SIRT1 CCDC28A ZNF682 ACTR1A NUCB1 APPBP2 SLC35D2 EIF1 CDCA8 SIK3 UTP14A VEGFC PTGFRN CYTH1 C8orf58 INTS5 DLX1 CDC42EP4 PPARG LRATD2 SPEN IMPDH2 SNCG WDR36 PLCG1 FZD9 GCC2 CYP3A4 REEP4 ZIK1 INTS11 ZNF71 ANKFY1 CCNY LNPK LFNG APCDD1 IL17RD DDX47 ZNF281 TCF7L2 C2orf69 CACFD1 VEGFA CEP192 NHSL2 SPTY2D1 CRAMP1 SPTBN2 VAMP8 TIMM10 MAGEB2 AGPAT3 MSANTD3 PRIM1 KXD1 TMBIM6 POGZ DCUN1D4 HMGA2 RPL9 SESN2 EFHD1 PFN1 CNTNAP5 RTL10 NF1 AHDC1 MAPK6 BCS1L PRRC2A RHOA PKM SLC38A2 HOXA3 HPRT1 CSRP2 SEMA6D H3C4 ZNF268 TOMM5 C1QBP KIAA1210 RAB25 CDH6 DDB1 C6orf120 WEE1 ERC1 SLC67A2 TECR USP24 PRRC2B LONP2 ZNF618 CLSTN1 SLC25A15 SUPT7L GINS3 PINK1 CCNG1 CEP162 LAMP3 KIF1B ZNF426 SYMPK PPIF ADD3 PAK2 PI4KB PLA2G2D ATP5MC3 EEF2 MELK NSF TAOK3 SUPV3L1 GLCCI1 ADAMTS5 ZEB1 LMNB1 MTMR3 NPM3 SENP5 GXYLT1 POLE2 EML1 TFG RNF146 TANGO6 KMT2A ATRNL1 NF2 TGOLN2 ITFG1 ILF2 SLC25A44 TMEM98 ABL2 TYW3 GNAI3 RPSA2 PDK1 DNAJA3 PAIP2 RBPMS2 MEPCE H2AC19 NCAPH2 CCND3 SMG5 STS SIX1 TOP2A DUS1L CDC37 HAPLN1 ARMC1 SLC9A6 PHLPP2 SF3B2 LIFR ATP6V1G1 UBE3A PREX1 SSR1 RUVBL1 SUN1 TPCN1 ZNF317 PCNA MCM8 CDCA2 ABI2 NFKB2 ZBTB43 COPZ1 CLEC2D CXCL5 NCOA2 ZDHHC5 AP3M2 DDX52 CDK4 ABCC4 A4GALT TLNRD1 JMY PPP4R2 CDC73 GCA WDR54 MIER3 PFDN2 ZNF623 RPL19 MRPS9 TMED2 GATAD2B PCMTD2 CNN3 SLC37A4 HNRNPA1 ALKBH4 DRG2 MSH6 LASP1 CCNK TLN1 RPS3 RAB8B VHL PIGM FEM1C WAPL GIMAP2 BUB1B VGLL2 CCDC88C FRYL LPCAT1 NDUFS6 OSTM1 NRARP TSEN34 PDXDC1 HIP1R FARSB SLC9A4 LAPTM4B ZNF256 RPN2 EEF1A1 NLK DHX57 APEH INPPL1 ZER1 POLE H1-4 MEX3D SEC16A FNIP1 LDLR MEGF8 ADAM28 SHCBP1 TXNDC5 SEPHS1 AVPR1A H3-3B VPS26B ATP1A1 DCTN5 RMDN3 SF1 PTDSS2 DUSP5 LMCD1 TACC3 PCYOX1L MYB PHC2 NME4 CHCHD10 ATP5F1B GJB2 UBQLN1 TRAPPC10 RRAGD CIC RASSF3 SINHCAF ABCF2 C1orf74 JMJD1C IPO4 G3BP1 AP4B1 CTSB IRF1 SPAG9 NPEPPS XPO7 POLD1 SLC16A1 MARCKS SMCO4 ZC3H7B FGF2 HMGN1 OSBPL6 KCNC4 WDR82 DBNL HEATR6 TUBB3 TFDP1 YBX3 CAMSAP2 UBE2C AKAP13 BICRA CUL1 CEP41 ATAD3C USP25 ADORA2B ADAR ABCA1 FBXO46 BASP1 SCAMP4 UBFD1 CDC14B FBXO5 LPIN1 TMTC3 FAM91A1 SPIB HERC2 QSER1 BLM APOLD1 MLX ZFX TLE4 ZFHX4 COL4A1 RSL1D1 ZNF578 GAREM2 RPS18 SNRNP200 ZNF138 SLC30A1 MPST MBNL2 POM121C NFKBIZ NUFIP2 CFL1 UBE2G1 GTF2I ZNF319 NDUFAF3 RPL26 PDCD6IP HDGF PKNOX1 CATSPERB HSP90AB1 RMI1 HP1BP3 KMT5A FAM217B SLC25A5 RBMXL1 NAP1L2 SLC35F5 AGO1 NT5C2 ATXN7L3 BNIP3 SOD2 GSK3B FBXL18 ANAPC1 PRR3 NR1D2 ZNF681 HSPB2 BSDC1 PLXNC1 ANKRD2 CAB39L BCL2L1 DNAJB9 GDI2 RNASEH1 SCAF4 PARP1 MCM10 FCHSD2 RABGGTB GRK2 PRKCD PNKD NOTCH1 ACTG1 EMC6 CCNB2 PIGW COX7C FIRRM ETNK1 TWSG1 ORC6 CDK2 FUNDC2 NHLRC2 ATPAF1 UBXN1 PTRH2 WWP2 PIGO MAPK8 SERP1 PSMD14 NLN ACTC1 ZNF148 SLC3A2 ATP7B PISD UBR7 TPT1 NEIL2 STRIP1 IRS4 UBE2Z FLNA TEDC2 UBA1 IFT38 COPRS FZD6 SHISA9 DYRK2 KLHL2 ARCN1 NUCLEOLIN HRK LMNB2 HDHD5 CTDSP2 AHSA1 NONO DYNC2LI1 TUBG1 LONRF1 NDUFV3 LRR1 ZNF45 CUL4A HOXC11 KBTBD11 TXLNA TMED5 DAZAP2 BRCC3 HSPA1B FAF1 ITPKA TRIM59 C1QTNF2 AKT1 STRADB NMT1 NRP2 DHFR ATP13A2 MC2R RPL7L1 SSNA1 WSB2 PITHD1 ESPL1 DGCR2 PGM3 BRAT1 MANEA SEPHS2 XRCC6 ACAT1 VAV2 PSRC1 PLAGL2 MGAT5 CA2 MRPS14 AKR1C2 RACGAP1 HAT1 PLEK2 ADD1 BMPR2 NLRP3 TBC1D9B FNDC3A VASP POLA1 DDX21 YIPF4 TRAP1 ZWINT CIAPIN1 BTLA RBM8A TICRR ALDH1A2 NMD3 YIPF5 MTAP ZFYVE27 SLC46A3 PTPN11 SLC10A7 NAPEPLD MSANTD2 JADE3 CAMLG ITCH TPM3 NPPC SLC5A6 KLRC3 CCNE2 NDUFS3 SNTG1 BCL9L ALKBH5 MCFD2 TMEM91 PELP1 RBBP5 IER3IP1 ILRUN TACC1 CPEB4 FZD5 ATXN7L3B VCAM1 RRM2 MYH14 TM7SF2 RFC5 RPS15A HACL2 HSBP1 HIC2 SFXN4 SPRTN DSCC1 RESF1 SRCAP HYOU1 DIAPH1 PAXBP1 ARHGAP39 SYNE2 E2F1 S100A14 CYB561D1 ADCY9 TOR1AIP1 C6orf47 TYMS DYRK3 RAB35 OIP5 TMEM64 PXYLP1 DHX37 RAF1 KIFBP ZBTB5 UBQLN2 HMGXB4 TPR ZNF253 FGF11 RAC2 SLC7A6 UBR3 MTMR4 NSG1 PANK3 MPV17 LYPLA1 MCM6 PANK2 ATN1 ALG9 LRRC40 YY1 XPO1 LYSMD3 MTFR2 SZRD1 HNRNPH1 BTBD3 RGMA CLEC14A EP300 MRPL17 UBE2D1 EFTUD2 HNRNPM RPL23A FDX1 ARMC7 UNC5B PHF10 DHX30 CDC6 NR2F2 TGFBR1 DDX17 GNB4 WDCP QTRT2 NUCB2 CEP57L1 SLC25A10 CNN2 ZNF383 EFHD2 RPS10 SMIM14 MAZ SANBR ZNF384 CAB39 SMAD3 PTK7 SGMS1 ATF7IP DAGLB FSD1L PARP16 LBR UGP2 ELL2 NUP37 EBNA1BP2 EPOP HNRNPA2B1 PTGES2 NLGN4X MAX SGO1 STAMBPL1 GOSR1 WWTR1 ZNF800 CPEB3 LRRC8A GHITM UCHL1 ZNF117 TGIF1 CEPT1 TNFRSF1B CDK8 GNG12 CASP9 PDE12 TMEM33 MED14 SYNRG DCP2 HM13 IRF2BPL MED30 VTA1 BBS12 PROX2 CALM2 NOLC1 CHTF18 NCAPD2 CALM3 TBC1D15 VAV3 ELK3 BUB3 RBM4B DPYD INKA2 PLAG1 SEMA6A SNX19 PLAU ZFYVE21 BUB1 CCT4 SPTBN1 ZBTB37 RPS27A MAPK9 PLIN3 ZCCHC2 DNAJB4 SP1 GYS1 BRWD1 HNRNPF TMC8 GLUD1 ARID1A PTPN14 ARFIP1 RPS21 NSUN2 NDST1 H1-3 BLOC1S2 NOL6 UBR5 ATXN1 E2F4 FASN H3C10 ASPNAT ANP32B MCM5 ZNF648 BACH2 VCAN ELMO2 GALNT11 OGA MRPL4 ASH1L MXRA7 SHMT1 CS TBC1D9 DNMT1 ZNF627 MYL12B PSMC3IP CPAP PNN CNBP CELF1 LRIG3 CREB1 PDK3 PPP3R1 PARD6B SURF4 SDHD CYP4F11 CMTR1 PRPF8 KAT6A RPL27A TOMM40L HAUS8 TUBGCP6 FOXO1 TRIM28 CDC25A EIF5 SNX5 PDHX PLS1 DNAJC11 ZFP36L2 SFXN1 KLHL9 TJP2 C11orf24 PGM2L1 CARM1 NOTCH2 AP3B2 JAK1 FANCE YWHAQ TGFBR3 SKA3 EPRS1 CTDSPL2 ASF1B DTHD1 CCNA2 USP31 COTL1 KLHL42 HSPA1L THOC3 MRPS27 ARPP19 ADAM17 PDIA6 SH3GL1 RNF111 THAP7 MCM7 NUP133 PTEN RNF139 LSAMP BRCA1 AKIRIN1 RUSF1 TAOK1 NOSIP TMPPE LPGAT1 SNU13 DDAH1 ZFP1 CCP110 APEX1 ESYT1 ZBED3 CENPM SFPQ SETD1B KMT2C DUT TMEM164 SEC23A NFATC2IP MYLK ACTN4 BICD2 SPIRE1 MND1 ZNF273 FOXJ3 C2CD2L SSRP1 FBXL19 ABCF1 TXNL4A FXN PSIP1 NUDT21 SLFN11 OTUD4 POLQ LAMC1 OLR1 HHLA1 DENND4B TOPBP1 BMAL1 CDC20 ARHGAP6 SERTAD3 TAB2 TOLLIP NSD1 PIK3R1 BTBD9 TNRC6A DOK2 IWS1 SULF2 NCBP2 ACBD6 PKN3 ACACA SRSF1 ZNF267 MTHFD1 PPP2R5C FAM221B DACT2 ALPK3 ZNFX1 PITPNC1 TNRC6B BAG6 CDC50A RAB32 PITRM1 ENKD1 TEAD2 MYO1F YDJC EFS HOXD11 FOXC1 SMC3 H1-2 TRPS1 HIF1AN DUSP8 INTS15 MYBL1 RAB5B CLEC12B TMBIM1 STMN1 ELMO1 MED4 CIAO1 MCRS1 AUNIP CDK12 ODC1 KANK2 ADARB1 FANCA SLC35G3 STK11IP SLC10A6 NR5A2 RUSC1 C9orf40 MMGT1 TSKU SNRPB RUNX1 IRAK1 HADHB APOBEC3B TNPO1 E2F2 FANCD2 RECQL4 PITPNB RNF138 RCC1 HACD3 PITX2 TTC3 MRPL32 CLIC4 CEP104 DYNLL2 ZNF704 SNX18 PPP1CB PRKACB NAA50 USP5 ENOX2 UQCRFS1 PPIC LETM1 MAP4 PEF1 G6PC1 GMPPB CDCA5 MED21 SKA1 CFDP1 ITSN2 QKI CCDC80 HMGCS1 METTL8 E2F7 PHF19 PMEPA1 RET MYO1D EPPK1 ARL5B NEURL1B UGCG UBE2D3 AAMP BAZ2A RPL8 MRRF TLR6 YIPF3 MTFR1 TMEM68 CDCA4 SVIP C11orf68 TBL2 ZNF175 HACE1 NSDHL MCCC2 GIMAP4 SNX25 ID4 TMEM167A NR3C1 POGK MED13L H2BC12 ZNF365 SLC7A5 NDUFC2-KCTD14 CDT1 KANSL1 WAC MFN2 PTPRG ZMYM2 FAM222B GINS2 MAP3K1 PPA2 TDP1 KYAT1 SHMT2 TMED7 EIF3M ALDH3A2 ABCC1 TRUB2 ELOA TMSB10 HS2ST1 RSF1 KCTD10 CEP128 REPS1 KLHL15 FANCM GNS RHOV ABT1 CKAP2L FKBP14 RGMB AARS2 ZNF550 ETS1 ASXL1 ATAD2 HUWE1 ARL6IP1 ZNF512B THBS1 FAM3C PSMG1 HEATR3 DCPS MACC1 CAPNS1 PTPN9 WNT9B LDHA SENP1 PSPC1 SCRIB FAF2 MAPKAPK2 RMND5A TSEN54 RB1 NT5DC3 KRAS RUNX2 TRIP13 CDK1 DNAJA1 LIN28B DCAF7 TWF1 FHL2 SLC30A7 HERC3 HSPH1 PAX3 NECAP1 PPM1A CUL4B DOCK4 GPAM RC3H1 THUMPD3 KIF15 PEG10 ZNF431 MAP3K21 RASSF5 COPA SOX4 SVOP ARHGAP42 LUZP2 ZNF257 HOXA11 TAL1 UST HMGB1 DSTN LOXL1 SPRING1 EEFSEC OCRL TUBA1B EIF4B ENDOU FEM1B TRAK2 NUCKS1 SWAP70 PRPF40B NPLOC4 RREB1 SCLY ACOT9 EPDR1 PDXK MYLIP LYRM2 ANGPTL3 MLLT6 ENAH TK1 HCFC1 PRR14L ERRFI1 PTGR3 CRLS1 CSDE1 DERL1 IDI1 EIF4A1 NUP42 EYA4 RNF152 STAG2 SOWAHC MTR EVI5 MCL1 SHOC2 GAPDH WDR62 CBS CRKL CHTOP ACSS3 HERC1 EIF5A2 MFAP5 RGS5 NBPF11 NTAQ1 MKNK2 MIB1 CCNT1 EHMT2 UQCRC2 CTNND1 H2AC18 RTKN2 ZNF805 OPHN1 SELENON EPHA7 CX3CL1 SORCS2 KLHDC3 ZMAT3 MMADHC RIMOC1 TNFRSF21 SLC35D4 DNMT3A CDH11 USP39 RNF115 ZNF395 TRIM2 CASC3 TCF25 BTRC TRAFD1 EPHX1 RAB3B PPARGC1B PLS3 GNA12 CDK6

Column: JEX2-2-e105-s001.xlsx-Supp2-Unnamed_5
Genes (1692): LMF2 TK1 CEP57L1 TLN1 HMGB2 CDC6 MCM6 ZEB1 USP24 RGPD4 BORA EN2 UGCG CCNT1 TSEN54 PKN3 SHMT1 ALKBH4 NDUFS6 FZD5 AP4B1 ZBTB18 TP53INP1 GPAM MPV17 IRS4 YWHAQ RMI1 PARD6B CAB39L LMNB1 HOXD11 FAM50A DAZAP2 SLC26A2 C8orf33 ZNF317 SLC1A5 NR2F2 EMC7 SANBR PHF10 ALG9 ISOC2 ABHD18 PEX11B CA8 CREBRF FLNA ITPR3 NEIL2 ZMAT3 RAP1B PRKACB TXNDC5 HASPIN PSMC3IP SDHD XRCC6 NAA50 SOAT1 LYRM2 NFKB2 AKR1C2 BCL7B YY1 CLSTN1 FOXO1 MSANTD2 ZNF395 WDTC1 ZBTB43 E2F1 UGP2 TCIM MED4 RETREG2 STARD7 PITX2 RGS6 CDCA7 CDK8 PAIP2 TICAM1 HSBP1 IL17RD PRICKLE4 ZNF704 EZH2 GNAI3 HMGB3 SELENON SLC9A4 PDIA6 LUZP2 DMTN BLOC1S2 STAMBPL1 NFIA FAM3C RPL8 RACGAP1 MYBBP1A ILRUN ASH1L RRAGD ARCN1 IGF1R ARPP19 MTFR1 ARL6IP1 SPTBN1 BAG2 PARP1 MAP1B DYRK2 GIPC1 NRBP1 ACTC1 MMS22L SLC5A6 DAGLB SLC3A2 SIRT1 TDP1 NCAPH2 ZBED3 PTMS SEC24A TMEM91 VEGFA NEURL1B BAZ2A APEX1 TOLLIP TSKU PRIM1 ZFYVE27 HHIP THBS1 AMACR PREX1 AARS1 BRCA1 ETS1 CDK2 VDR DUS1L APEH TEDC2 NUP93 CHDH NIPBL NPM3 CDC37 CARM1 TMBIM1 UBE2D1 NLGN4X RAC1 MYO5A SETD1B CDC25A CPAP TUBGCP6 EXOSC10 MRPS27 RAD51 DNMT1 PTPRG COX7C TFG LAMC1 TAOK1 TPCN1 FEM1C INTS5 CYP3A4 LIN37 NDUFAF3 FBXL19 SEMA6D HACL2 RACK1 LRRC40 IRF1 FGF21 SMAD3 DOCK4 LETM1 SLC35G1 PKMYT1 MC2R ZNF681 ANKRD52 MELK WWTR1 CDK6 RO60 BICRA PAX7 PRRC1 WDR62 PITPNB TRIM28 C5orf22 MBTPS1 SNU13 UBE2D3 POLE2 CYTH1 SARS2 PSAP HEATR3 ITCH NPEPPS EYA4 METTL13 ACVR2B CHCHD10 NLRP3 WDR12 KIF15 BCS1L RAB35 TRIM35 FANCI HLA-DRA CASC3 TYMS HMGB1 AKAP13 RRAS2 PFN1 PGAM1 DPF1 SORCS2 CNOT1 SF3B2 ALPK3 HERC2 SSR1 PRPF19 MARK2 CBX1 LMNB2 DUSP8 HK1 MAP7D3 CNN3 TNFSF9 DHX30 CALM3 THAP7 NT5C2 CIC TMEM94 H1-2 SNTG1 THOC3 CEPT1 CLEC2D TIGD2 SPC25 FUNDC2 KXD1 PGBD4 RAB14 PDXK NSF ZNF253 PRNP SLC18B1 SPEN RECQL4 GTPBP2 REEP4 EPHX1 HMGCR PDIA5 ZIC5 CCND1 CLEC12B RHOA GIMAP2 CENPQ RGS5 TUBB3 CDC73 CYP4F11 ITSN2 JMJD1C MRPL17 DDX52 LRRC8A NHS CPEB3 KRAS CASP9 NQO2 TRIM2 LHFPL2 MBNL2 ARHGAP6 WDR36 PTGFRN BOLA3 MORC4 VTA1 MYBPC1 CAMSAP2 TBC1D9B PARP15 TOR2A ARL5B NOTCH2 NUP58 ZNF800 SRCAP LONRF1 LOXL1 PRDX3 APPBP2 DNAJC5 SNRPD3 TM7SF2 TAF9B CCNL2 ATXN1 LIN54 CAPN15 SPIRE1 RTKN2 PISD ZCCHC9 TMSB10 PI4KB SMC3 MMGT1 KLHDC3 CAB39 CDH5 INPPL1 SLC25A10 ZNF281 CELF2 LRRFIP2 DAZAP1 ZFP36 H1-4 AP3B2 SEPHS1 CDK1 ALDH3A2 SYMPK UNC45A ACER2 UCHL1 SEPHS2 TUBG1 FANCG PPP1CB XPO7 LFNG HAT1 GJA1 EWSR1 NCAPD2 DOK2 CLPB BBS12 NACC1 PTK7 PHLPP2 VHL EPRS1 ZFHX4 HERC1 VASP OTUD4 ANKRD11 CNTNAP5 KMT2C PITPNC1 RBMXL1 HMGN1 ITFG1 PTPN11 LPIN1 CBS YDJC PLXND1 MRPL4 TIMM10 SCAMP4 ZER1 CTSB IFT38 RC3H1 ODC1 EPHA2 TNPO1 EEFSEC ATP5F1B ZMYND11 FAABTP RTKN A4GALT CYP1B1 CILK1 SMIM14 DNMT3A QTRT2 FEN1 ZNF365 HP1BP3 FIRRM PDK1 CHEK1 MYH14 TBL2 GEMIN4 GAPDH UBE2Z LIFR E2F6 HELLS ANKRD2 PIK3R1 PGM3 FARSA MTMR4 C8orf58 PEG10 TERT SNRNP200 GNS CDK17 INTS11 GPI SFXN1 RUNX1 MCM7 SNCG NDUFS3 POGK RNF146 HSPH1 ZNF512B H1-3 CENPM CHST14 SNX25 BMPR2 CCT2 TMEM170A HNRNPF PTEN CCNT2 CAMLG LAMP3 HDGF SLC10A7 FDX1 HMGXB4 FBN2 GMPPB NMD3 ILF2 MAP3K1 CDH6 PPM1A TRUB2 FANCA MED13 MSH6 TMEM68 FOXJ3 ADARB1 HAUS8 THUMPD3 TWF1 TMEM167A EPPK1 ORC6 FANCE RPS24 EFHD2 COPZ1 EIF4A1 PKNOX1 PPIF TYW3 TACC1 ATRNL1 FXN ZNF426 ZBTB5 CHAF1B BUB1B GXYLT1 EEF2 NSG1 TCFL5 UBR5 DONSON SLC16A1 NF1 TACC3 TAL1 SRC TARDBP AP5M1 SYP CYFIP1 CIAO1 HCFC1 GHITM EFHD1 ATXN10 MND1 ASPM NRARP ANKRD40 OGA MYO18A SOWAHC FNDC3A SIK3 ZNF267 MPRIP CDK4 SCLY OSBPL6 ARMC7 GDF11 NONO RCC1 VCPIP1 FOXP1 NHSL2 BCKDHA SEC23A CPEB4 C1orf74 ZNF275 GCA DDX21 TUBB2A SLC43A1 SULF2 UBFD1 DRG2 LBR TECR PIP4K2A MRPL32 ATOH8 SF3A1 NAGA PRR3 ZNF550 PINK1 TLNRD1 NCBP2 RGMB SNX18 HNRNPK ZC3H11A LMAN2 POGZ LYSMD3 TOMM5 KMT2A DPH1 KLHL28 TICRR DCP2 SNRPC KIF1B RAF1 SHISA9 YIPF3 PLAGL2 SH3TC2 JPT2 MFF ZWINT FHL2 ZNF257 TRPS1 G6PC1 DDAH1 SHOC2 UBQLN1 ZNF3 CMTR1 CLEC14A PSMG1 RSL1D1 C1QBP MRRF CSRP2 LDHA STS HINT1 MAT2A TMC8 H3C15 ADAR DDI2 KCNC4 BRWD1 TENM4 ADAMTS5 CKAP2L SLC25A27 OIP5 MXRA7 CCNB2 TRIP13 ZNF71 FOXC1 SCO1 SPTY2D1 GNL3 KDSR SLC25A36 MLX MET HS2ST1 BEX3 CRACD NAPEPLD AKT1 P2RY11 SNX9 RUNX2 SP1 SKA3 SESN2 TMEM98 DGCR2 TRRAP PMAIP1 FNIP1 BTRC PIP5K1C ZNF621 MPST ABT1 XPO1 ST14 PDE12 LAMB1 EIF2S2 ELF3 KLHL2 CCNK TANGO6 CS ZNF106 SLC35D2 YIPF4 PIGM CCNA2 PTRH2 YOD1 TRIM23 ADAM17 NUDT21 SLC37A4 ZNF805 IWS1 RPL12 CPSF7 OPHN1 NUS1 SOS1 MSANTD3 USP46 HACD3 HMGCS1 TXLNA TBC1D15 DGKH HDHD5 ZMYM2 CRAMP1 TTLL12 STRADB GTF2I SLC38A2 PALS2 AAAS SIX1 NDST1 LEF1 KNTC1 SYDE2 ELMO1 ZFP36L2 PLAG1 ARHGAP39 ZNF384 ABCC1 SLC7A2 ATP13A2 KRTAP13-2 E2F2 GANAB PHETA2 TAB3 NUP37 INKA2 KDM1A SPIB DYNLL2 PRAP1 SEMA4C LPGAT1 RABGGTB GCC2 NAP1L2 WASL CTNND1 GTF2IRD2 SVIP RTL10 ZNF814 SLC30A7 LIN28B POLA1 MCM10 PSRC1 AP3D1 SNX5 ZNF669 CDK9 TOR1AIP1 ACSS3 YIPF5 PARP16 RFC5 TMED7 TRIM59 POLD1 CXCL5 UBR1 NLK SENP5 LRR1 MANEA PACSIN2 TAOK3 UBE2C SERINC3 MAPK1IP1L TXNIP SOX4 VGLL2 IGF2BP1 PCNA MKNK2 CCP110 PRR14L RABGAP1 NOLC1 KPNA2 ZNF256 TM9SF3 TSEN34 POLQ FKBP14 H3-3B MAPK9 AGO1 GNA12 NMT1 TEAD2 KHSRP EBNA1BP2 HM13 SDC2 MYH9 OSBPL10 KCTD10 CLIC4 CCN2 JMY PHF19 DYRK3 MCFD2 ELK3 HEATR6 FAM91A1 PLAU TIMM50 DHX33 MYO1D SGPL1 ATP5MC3 MAPK7 HNRNPU GIMAP4 TPX2 FASN CHTOP C2CD2 SMG5 CYB561D1 PPIC PPARGC1B NOTCH1 DENND4B ANGPTL3 RAN BNIP3 BMAL2 CHEK2 DNMBP TIGAR MAPK8 ARHGAP33 KANK2 NF2 NFKBIZ CUL1 RPP14 TAB2 CDK12 APCDD1 PTK2B EIF3I TET3 MIB1 APOBEC3B ERBIN LNPK HUWE1 WDR82 SSRP1 GPATCH11 RPS3 DCTN5 NOSIP PITHD1 SSNA1 AMOTL1 SLC25A33 RAB5C HNRNPH1 STAG2 EIF4B RAC2 PABPC1 OCRL TPR PCLAF TWSG1 METTL8 SMAD2 AP3M2 FZD6 MTR TRMT112 XKR9 EFS ZYX SMG7 ACTG1 UBE2G1 GMPR2 MFAP5 PRKCD MYLK MMADHC NPPC UBR3 UTP18 TRMT2A S100A7A RPL23A GDI2 S100A16 AKAP11 CRKL SMAD4 CALM2 MDH2 PLS3 HNRNPA2B1 DHX37 CDH11 UBA1 RAB8B SLC46A3 EIF1 STMN1 PLEK2 RAB25 SLC25A25 CDH1 SURF4 ATPAF1 RIMOC1 SNRNP70 DHX57 NCAPG TUT1 TBC1D9 C11orf68 TMPPE SPAG9 SERTAD3 HADHB PDHX CDCA5 E2F4 STX7 HNRNPA1 NFE2L2 SLC35G3 ZBTB37 RPL9 NR3C1 SLC35D4 BCL2L1 ENDOD1 RB1 RBL1 EIF3M MMP13 AAMP AGPAT3 KIF22 NUFIP2 MARS1 COPA TPI1 KBTBD11 TSPYL1 RASSF5 CFL1 CLIP4 NBPF11 MYBL1 CDCA2 LYPLA1 CHPF2 CX3CL1 DSN1 GLCCI1 TMEM97 RNASEH1 ANAPC1 USP5 RPS6KA1 ALDH1A2 PPP3R1 SPATA13 ESYT2 GRK2 SWAP70 SINHCAF ASPNAT INO80D PLCG1 RPS15A ACTR1A HACE1 SHC1 SNRNP27 BTG2 PRPF31 KLHL9 TSC1 MTHFD1 TIMCC RMDN3 TNFRSF1B HNRNPM PAFAH1B2 H2BC12 ESD ZFX COL4A1 NME4 C6orf47 RESF1 H3-5 ZIK1 NSUN2 ANP32B PFDN2 RBM4B CNOT6 ABHD17C RPS10 ZBTB22 CNBP ZNF460 EIF5 CUL4A SPRING1 ERC1 LMCD1 PIGO RAB32 ZFYVE21 ETFDH RPL7L1 DNAJB4 IMPDH2 VAV3 PCNT TLE4 NHLRC2 GALNT1 EGFR CUL4B INSIG1 MIER3 CELF1 CHD4 PXYLP1 SNX19 CDC14B KLRC3 STRIP1 PPP4R2 ZDHHC5 VEGFC HOXA10 RPRD2 CCNY S100A14 H3C10 RNF115 RBBP5 NUP214 SH3BP5 SUCO LPCAT1 WEE1 PAK2 SLC30A1 PRPF40B SEMA7A WNT9B SF1 SCAF4 RPL22 NUP42 SYNRG CDC50A ROR1 DCAF7 TMEM33 BACH2 CREB1 HSPA13 DSCC1 ZNF623 ABCF2 CTDP1 EXO1 TOP2A PLXNC1 MAPKAPK2 SLC38A1 RRM2 VGLL4 ELMO2 MCM4 TCP1 AARS2 C17orf75 TGFBR1 TTC8 PTGR3 BAZ1B PITRM1 NDUFV3 ATAD2 SERP1 USP31 DDB1 FZD9 ABL2 SBF1 UQCRFS1 ESR1 TMEM164 SVOP DYNC2LI1 FAM221B ACTN4 HYOU1 AFF4 GSE1 ABCC4 CPPED1 RBPMS2 TPT1 ZNF273 C1QTNF2 ACAT1 TMED2 G3BP2 YTHDF1 PRKCA PPARG ALDOA GBF1 MIGA2 ZNF208 HNRNPAB ALDH7A1 DNAJC21 PLEKHA2 CA2 RAB3B CDCA4 MYLIP ZBTB20 ZNF627 NR1D2 ZNF431 PTGES2 OSTM1 RASSF3 NUCKS1 CDT1 FGF2 PMEPA1 POLR2C CTC1 CEP128 KYAT3 ABCG2 PANK3 HACD2 TXNL4A ATL2 USP39 TUBA1B SOCS6 PUS1 YBX3 STX16 ATF7IP ZNF45 PNN NRAS CD2AP ELL2 AKAP12 ACTN1 TOMM40L TMEM204 GCSAM ID4 PDCD6IP MCL1 RYBP ZNF618 GIGYF1 FANCM EVI5 SPTBN2 XKR4 PTDSS2 PARP2 MTMR3 AREL1 DBNL ELP3 PNKD SSX2IP UBR7 FBXO5 ARHGAP19 NCOA2 BARD1 DNAJA1 TNRC6A C6orf120 POM121C EFTUD2 DNAJC11 BMAL1 HOXA11 YWHAZ HIP1R SUN1 EDNRA LASP1 C11orf24 LCOR MAPK6 FOXN2 SENP1 IER3IP1 G3BP1 ZNF701 PNRC2 MED13L E2F7 ENOX2 SEC16A XRCC1 FBXO46 IDI1 RFC4 FEM1B MAZ WSB2 RGMA CEP192 NOL11 ZNF175 BAG4 ARFIP1 RSF1 NLN MAP4 ADD1 DIAPH1 PIP4K2C ZNFX1 GNB4 PKM ZFP1 PFKP ABCF1 UBXN1 SLC7A5 CCDC28A TLR6 KLHL22 CEP41 CRISP2 RB1CC1 ADORA2B NUCB1 KYAT1 KLHL15 REPS1 GTF3C4 H2AC14 MACC1 WDCP TRIP12 DPYD EBAG9 KHDRBS1 HRK LDLR ZNF682 YARS1 INTS15 SEC31A PEF1 AKIRIN1 KIF11 RMND5A DUSP5 PGM2L1 LRRC61 PCMTD2 MCM3 RPL26 CCT4 CHTF18 GALNT11 TGOLN2 NUP133 PAX3 TRAP1 TMED5 FUT4 DRC11 SRSF1 UQCRC2 TRAPPC10 MCM8 FANCD2 MED21 BTBD9 CACFD1 ELOA GNPNAT1 PANK2 PSPC1 ARID1A WWP2 HIF1AN DLX1 COPRS C5 CTDSP2 CCDC80 ATXN7L3B PCYOX1L HSPB2 C2orf69 ZNF578 SNRK PHB2 ZC3H7B RPTOR KLF10 HOXA3 BICD2 FAM111A SLC25A5 ERRFI1 ZNF823 DDX55 ARL2BP ZFP36L1 PHF8 CRLS1 SCRIB UBE3A DNAJB9 NOL6 BLM TRAFD1 COTL1 SFXN4 PGRMC1 TSNAX RAVER1 BTBD3 BTLA GINS2 UTP14A SH3GL1 DNAJC9 HSP90AB1 SHCBP1 MED30 MAP3K3 CCDC32 EMC6 VCAN HNRNPL TFDP1 KIFBP TNFRSF21 CCT7 MEGF8 RNF152 KREMEN1 ANKRD17 H3C4 ACSL4 LAPTM4B CEP104 ATG12 MAX UST GSK3B IPO4 SEC61A1 MTMR14 RHOV TCF25 ENKD1 AVPR1A ZFHX3 RNMT SHMT2 AHSA1 PLK2 SGMS1 SZRD1 SFXN2 DERL1 EPOP HERC3 ETNK1 FAM168B SLC35F5 FAF1 HAPLN1 GSS RUSF1 FZD7 NSD2 CCND3 KANSL1 PPA2 THBS2 DNAJA3 NT5C3B SEC62 ENDOU APOLD1 GLUD1 ZNF485 WAPL ENAH MCM5 CIAPIN1 RUVBL1 TRAPPC2B CTDSPL2 ATP5F1A WDFY1 ADCY9 RPS27A VPS26B ZNF319 ATAD3C TBC1D1 GAREM2 COQ7 BUB3 PDXDC1 MCCC2 HOXB3 KCTD15 E2F3 CATSPERB CD302 H4C15 TMEM254 WAC DDX27 SF3B3 MFN2 FARSB NDUFC2-KCTD14 ZNF648 MAP3K21 ATP1A1 CCNYL1 ATP7B TNFAIP3 PHB1 PHLDA2 NT5DC3 SNRPB HNRNPUL1 NSD1 ZNF383 HIC2 C2CD2L FAF2 CDCA8 DCPS IGSF1 COASY BSDC1 MYO1F PELP1 JADE3 TMTC1 PTPN9 NTAQ1 DUT HHLA1 ANKFY1 NECAP1 PLIN3 LRIG3 EPDR1 UBQLN2 ADD3 ARMC1 TNRC6B QSER1 TCF7L2 FBXL18 SFPQ ADI1 CAP1 NUCLEOLIN AHDC1 CSDE1 PTPDC1 TMBIM6 ESYT1 MCRS1 SLC9A6 UBXN11 MGAT5 PHRF1 SYNE2 EML1 RNF138 ACACA PSMA7 NFATC2IP SLC25A44 NR5A2 NPM1 FAM217B SLC7A6 TRAK2 EEF1A1 MYB MRPS9 FGF11 WNK1 ALKBH5 RREB1 TSR1 TOPBP1 GDAP2 NUTF2 ZNF138 TMTC3 HPRT1 RPS21 ZNF598 KIT PDK3 ADGRL1 INPP4A IRF2BPL USP25 H3C2 WDR54 BRAT1 H1-5 MTAP KMT5A DACT2 RET KLHL42 FSD1L CCNE2 KAT6A SLC10A6 DSTN MED14 PLOD1 DDX17 NUCB2 ADAM28 CDC20 PRPF6 UNC5B SKI VAV2 CFDP1 PSMC5 DCUN1D4 RNF111 MAGEB2 KCTD12 NSDHL STK11IP SGO1 IPO8 LRATD2 IGFBP5 MEX3D RPN2 PRDX1 GXYLT2 EPHA7 SUPT7L ADD2 PRPF8 TNFAIP8 PHACTR2 FKBP1A KRT19 GYS1 VAMP8 MTFR2 RPL19 IRAK1 SLC67A2 STAT5B MEPCE METTL16 RPL27A CENPU BRIX1 CHUK CNN2 AUNIP RAPGEF1 PSMD14 POLE GJB2 TTC3 NPLOC4 PPP2R5C PHC2 BUB1 PSIP1 AIMP2 HMGA2 SEMA6A ATN1 MRPS14 SMCO4 HSDL2 RNF38 ACOT9 TGIF1 OLR1 DDX47 GNG12 TMEM64 ZCCHC2 PLS1 ARHGAP11A CCDC77 EMC1 RNF139 AP1G1 EIF5A2 NRP2 TP53INP2 RUSC1 MYL12B FOXR2 SUPV3L1 PM20D2 SLFN11 MARCKS NCAPH MRPL42 CAPNS1 ASXL1 TJP2 DTHD1 CCNG1 TGFBR3 SPRTN BRCC3 VCAM1 C9orf40 FAM20B CEP162 ESPL1 JAK1 ZNF148 BCL9L RFLNB ERFE ITPKA GLO1 NDC80 BASP1 TPM3 FAM222B CDC42EP4 CCDC88C LONP2 PLA2G2D RBM8A GMNN ACSM2B ABI2 SLC6A17 ECH1 CMTM4 LSAMP ECT2 PXK GINS3 GOSR1 QKI SLC25A15 ABCA1 ACBD6 FRYL EP300 ATP6V1G1 SLC6A15 FCHSD2 HHAT CLTA KIAA1210 CEP44 HOXC11 PROX2 ASF1B ZNF268 ATXN7L3 PTPN14 SH3BP4 RAB5B

Column: JEX2-2-e105-s001.xlsx-Supp3-Unnamed_5
Genes (119): PRNP RPS27A DCPS BAG4 CRKL MTMR3 NF2 GPAM CA2 CTSB PARD6B CASP9 FANCM MRPS9 IGF1R HK1 VHL C5 LDLR ADORA2B EGFR NOL6 JAK1 TNFRSF1B RUNX1 KIT LIFR TLR6 CDH5 NCBP2 SLC25A5 IRAK1 GSK3B SHC1 SEC61A1 RAP1B PSMD14 GNAI3 BCKDHA PIK3R1 SOS1 THBS1 CAB39 ALDH7A1 SGMS1 RHOA CDK2 KRAS RET MSH6 WNT9B NDUFV3 TNFAIP3 NEIL2 IRS4 TGFBR1 MAPK8 HAT1 MC2R ACAT1 CDH1 ITPR3 VEGFA GMPPB GPI CXCL5 PRKCA ADCY9 PTPN11 ACTG1 PMAIP1 SRC PLCG1 RNASEH1 TM7SF2 HSP90AB1 GJA1 PIP5K1C RAB5B PKM TICAM1 TRRAP EDNRA NR1D2 NDUFS3 RPTOR PRKACB PI4KB CUL4B BRCA1 MDH2 AAAS ABCA1 HLA-DRA SP1 BTRC FGF2 CDK4 ACACA COL4A1 RAF1 EPHX1 CALM2 SLC38A1 SNRPB HSPA1L CHEK2 ADAM17 MAP1B CHUK RPS6KA1 ESR1 AKT1 DHFR STX7 ATP1A1 SLC7A5 CCND1 VAV3

Column: JEX2-2-e105-s001.xlsx-Supp4-Unnamed_5
Genes (44): CCND2 PRLR FOS SNRPB2 PARD6B CCND1 KRAS CRKL LPAR2 ATF6B MOB1B ACVR2B AVPR1A GSK3B ESR1 RAC1 RHOA LIPG TNFAIP3 HSPA5 ABL2 RAP1A KLC2 AFF1 VEGFA PIK3CG GABRB1 SDHD SMAD4 EIF4EBP1 CXCL5 ABCC1 PER1 NUP37 PRKCD CD3D UBE3A TPR IL6R CDKN1A ATP2A2 CALM1 PDGFRA FZD5

Column: JEX2-2-e105-s001.xlsx-Supp5-Unnamed_15
Genes (338): PEMT GPAT4 SUSD1 CCNB1 VTI1A HGS TBC1D22A RIN1 TENM3 SENP5 MEIS1 SMTN MFSD2A STX8 ADGRD1 PPP1R3F FAM187A CYP19A1 TSHZ3 RBM46 RFX3 TTLL5 KIF1C SIX3 PBX3 UBE3A PUS7L RCCD1 MBP EXOSC4 PRSS55 TMEM132D RUMY4 ID1 CHL1 OGFR BCAN TNFRSF14 TSHZ2 CLK4 EPO NCMAP PPP1R2 GRIN1 THSD4 C10orf95 VPS53 SLC30A4 IRX4 DNAJC27 PPP2R2D MS4A1 GRID1 CIMIP5 TOX3 PCCA MLIP ZSCAN22 BACE1 SEC14L4 LYN CYP21A2 SMG6 RPL30 MYRIP NARF ENG FKBP1A ASB16 ARRB1 TNKS LRRC23 DNAH2 NEURL1 ATP2C2 QSOX1 LPIN1 ITGAD TLR3 HOXC11 L3MBTL3 MCHR2 SERINC2 PPP1R9B ADAM19 ERI3 PTPRN2 CCR5 C14orf93 FIP1L1 PIK3C2B CALR TP53TG3C CCND1 USP43 WWP1 C5orf34 ALPK2 TM4SF19 DGUOK TMEM102 OSBPL2 PALLD NUAK1 ELFN1 CCR6 PEBP4 ADCY8 RMDN2 POU5F1 CACNB2 POLR1C NQO2 IMPDH2 BSG RASAL2 MIB2 PDCD4 ANKH UBP1 MMADHC MACROD2 FAM120C MBOAT2 TRPS1 EPCAM PXDC1 MELTF ANK1 STAB2 TIMCC FOXJ1 PDK2 RAB6A MPND RPL37A MAZ DYM MOCOS KAZN LY9 MYO1F GINM1 GFOD1 RALGPS1 TSC22D1 PDLIM3 TMX4 DDX6 NTN1 SIM1 LIF ABHD3 PCED1B ATP2A1 AGO1 PAX6 B4GALNT3 CEP68 TSC22D3 CKMT2 TRPM2 CXCR5 OPN1MW2 LTA4H IL1R1 CD83 SLC30A5 HDAC5 LHFPL3 EBF3 TNNT2 TCF4 ID2 TBK1 FOXP4 MSL1 SCAMP1 VIRMA CFAP61 ZBTB7C NEK11 SYNCRIP KLF15 FNDC3B TNFSF12 CDH22 D2HGDH DCUN1D2 SELENOW COL28A1 TNXB HNRNPA3 RORA ARHGAP15 IL10RA SDCBP2 FAS CASP7 GBE1 FXYD6-FXYD2 SH3PXD2A FGFR1 IPO13 ZFP41 RPS2 EIPR1 SCIN LIMK2 LYVE1 RILPL1 ZNF511 ZNF217 TBC1D2 C16orf82 RIPOR1 PTDSS2 PDE9A KCNQ1 NBPF10 UBE2E1 CHD4 ZNF787 GLDN TGFBR3L GPA33 RWDD3 MIER2 PDXDC1 MAP6 ACVR2A THY1 AZI2 STK32B FOXC1 DNAJC14 ZNF555 MSTO1 BCAS3 PRPF39 COL5A3 EI24 EGFR CENPH MRI1 NAA15 CLASP1 EVPLL NFIA SMIM2 PDK4 EBF1 CNN2 SAP30BP TSLIG3A COQ10A LIPE ITK TFEC NUDT19 B4GALT6 FIGN STEAP1B TRIM2 BRWD3 SERINC5 RPS11 KLK15 COPG1 NAV2 KLC2 FRMD5 HHLA1 TYSND1 BMP8A SDAD1 TSNARE1 MYO1E NDST1 NECTIN3 CYP11A1 LHX1 CLSPN PTN SORBS2 ZNF521 PHF12 NPIPB5 IRF2 SMARCD2 TTYH1 MTHFD1L GLI3 ADORA2A LMTK1 BTG2 CCDC171 TEX36 C4B ATAD1 ARNT2 TCF7 RPL26L1 ROBO4 SNUPN RPAP2 FAM178B SHANK2 DDN NOVA1 PLIN3 ZEB2 PLCZ1 FBH1 TP53I13 CENPV SP110 MYCBPAP C11orf96 RELT ELP4 EYA2 SPIN3 NECTIN1 LPIN2 DHODH ZNF574 CACNA1C ZNF891 ACSL5 CCND3 TICAM2 DENND4A ZMPSTE24 ARHGEF38 ST18 HDHD5 BLOC1S1

Column: JEX2-2-e105-s001.xlsx-Supp6-Unnamed_15
Genes (296): PMM2 RPL30 CLSPN ARHGEF3 NR4A2 PRKCE SENP5 NSRP1 SPIN4 FAH MBOAT2 DYM ANXA9 DHRS12 STEAP1B GLI3 NTN1 TGFBR3L MELTF ITGA1 RPL26L1 MAZ DENND4A ADCY8 ZSCAN22 CCDC171 CTSD NRXN1 PBX3 C14orf93 EPS15L1 SNX27 IPO13 OPN1MW ASIC2 AGAP1 MAPK6 ATP2C2 OGFR BAHCC1 LRMDA STAG2 MS4A10 TAF1A MAN1C1 LHX1 ILRUN GPAT4 GFOD1 STK32B NIPAL4 ZNF98 ZNF468 ZNF747 FAM178B PALLD GGNBP2 CA5A WIPF1 SOCS2 TLR3 CACNA1C ZNF558 RALGPS1 FOXD3 ZNF362 HPCAL1 FXYD6 PLCH1 PLP1 ST18 WDR86 UBE2E1 CYP19A1 STAB2 ROBO4 KLC2 MRPS30 MORC2 TBK1 MOV10 CLIC5 COPG1 TRIM52 TNKS TIMCC SERINC4 KAZN SLC45A4 TBC1D22A CYRIB UBAC2 MAMDC2 SPDL1 CDK9 PUM2 MYO1E MOCS1 ANKRD34C TBCA RCN1 MAGI2 NRP2 MOCOS SMIM2 ZMPSTE24 MBP NEURL1 SRGAP3 PPP1R16A BTG2 SCAMP1 PRPF39 TTLL5 RMDN2 TLN2 KLK15 ILF3 ZNF787 DHRS4 KIZ ADAMTSL3 ANKRD17 E2F5 HCAR2 ISM1 CALR FMNL1 HID1 HCK SCAND1 TMEM132D CACNA2D4 RFX3 NECAP1 IDI2 SPATA31D3 HDAC5 GPATCH2 WRN BLOC1S1 LRRC2 RAD51AP1 NSG2 CBFA2T3 MACROD2 CCR6 RBM8A NFIA MRI1 NPIPB3 SDCBP2 AGAP2 ECE1 PIK3C2B EBF1 MS4A12 ZG16B VPS51 CABP7 COL28A1 C5orf34 PCED1B NEUROG2 XXYLT1 MAPKBP1 PRUNE2 KIF9 FOXC1 PTPRN2 RBM12B ARNT2 CPQ UPF2 RBM46 RAB6A BSN ZNF337 HOXA3 USP3 CHODL RAPGEF3 RIPOR1 TSNAX IMPA2 TSLIG3A RPS7 SERINC5 SMARCD2 ZHX2 PNP SPIN3 CORO1A REV1 POLR1C RNF212B CHST15 ADORA2A DAP EPCIP RPS2 TP53TG3D QSOX1 TEX36 ZEB2 SNTB2 ADAMTSL4 GCFC2 NR3C1 VWA8 XKR5 ID2 RAD51B FBXO17 GPC1 NAV2 BLOC1S6 NUAK1 RALGAPA1 MYO5C DGUOK ZNF721 CASZ1 ETFB TP53TG5 ALOX5 TTC21B UXS1 CYTH2 NUDT4 PTPN14 HDHD5 MEIS1 NEK5 MYO1F ARHGAP15 CRAT WDR5 SLC30A2 FCGR1A RCCD1 PEX19 RNASE12 BCL2L1 HOXC11 UBXN7 NFYC MCM3AP MAML3 TRPM2 CEBPA SNF8 PCDHB1 PTPRG SH3PXD2A CKMT2 WWC1 C8orf44-SGK3 RPS9 FIGN CLUH GLDN PLD2 GPC6 CERS2 PEMT GALM PPP1R35 CDKAL1 C11orf96 UBQLN1 DDN ACTR5 SP3 BCL11A LINGO1 BNIP1 LNX1 ENG FRMD5 OSER1 SETD5 NR2C2 PLIN3 ASB16 KIF1C SCUBE1 ELFN1 ATP6V1C1 TOX3 MT-CYB ACSL1 HMGCS1 SP110 RAI14 CXCR5
